Paper: PMC11387226
Gene lists read by software from the paper's tables and supplementary files (Rummagene). Names were converted to human gene symbols, whatever the organism studied; row order is not kept.

Column: main.nxml-Table_5-Cell
Genes (5): C2, C3, C4A, C5, C6
